Gene lists read by software from the paper's tables and supplementary files (Rummagene). Names were converted to human gene symbols, whatever the organism studied; row order is not kept.

Genes (9): TSHZ1, CAT, PCYT1A, TGM2, GCA, AGA, FBN2, ITGA2B, GAA
Column: mmc1.pdf-4-Unnamed_8; mmc5.pdf-26-Unnamed_8

Genes (7): JUND, SOX9, MET, AXIN1, ERBB2, EGFR, SRC
Column: mmc5.pdf-19-KRAS

Paper: PMC11406364
